Paper: PMC9166670
Source: Rummagene, which extracts columns of genes from supplementary tables. Genes are given as human symbols even where the study used another organism, and not in the table's order.

Column: 520_2022_7176_MOESM1_ESM.docx-3-
Caption: databases (TRIP Pro). For the complete Medline search strategy, see Online Resource Supplemental File **S1**  Supplementary file1 (DOCX 116 KB)
Genes (19): RPS24, RPS21, RPS5, FAU, RPS27, RPS16, RPS13, RPS28, RPS23, RPS25, PSMD1, RPS15, HTR1E, RPS26, RPS19, RPS29, RPS17, RPS20, RPS18
